Source: Rummagene, which extracts columns of genes from supplementary tables. Genes are given as human symbols even where the study used another organism, and not in the table's order.

Genes (82): TOR1AIP2, PSMB6, MEMO1, AKR1A1, HIP1, XPNPEP1, DENR, BSDC1, BCL10, PHB2, OTUB1, CSNK2B, STAM2, RPL37A, DNAJB1, SNU13, TXNL1, PSME3IP1, RPS25, YBX3, RNF114, GIPC1, SEC24B, PRP4K, PSMD9, SPATS2L, AKT1S1, ERP44, CTTNBP2NL, MRPS34, CCDC43, NHP2, CHMP6, MBD2, PCBP2, SF1, TMEM9, BTF3, RPL22L1, GRSF1, ABCF2, ARL1, RPS27A, GOLM2, GOLPH3, POLR2E, STX5, DIAPH1, PPIL3, TOX4, PCBP1, RPL35A, RPL23, RAB32, FUBP1, U2SURP, SORBS3, ZFP36L1, TBCA, RPS3, RPL15, PCYT1A, DNM2, NUDT9, COPS5, NACA, EIF5B, RPL18, SNX12, CCDC50, RPL14, HINT1, PABPC4, LARP1, CLIP1, RPL13, RBM3, ARF3, RPL26, COPZ1, NAGK, EDF1
Column: jciinsight-8-167566-s087.xlsx-Group_5-Unnamed_1; jciinsight-8-167566-s087.xlsx-Group_5-Unnamed_2
Caption: Supplemental data set 5

Genes (93): PPP5C, UBE2R2, RPS29, SRSF3, RBM4, ZNF207, EIF3H, EZR, GOLGA1, CWC15, VPS25, PABPC1, RPL36, MESD, ARL2BP, PPM1A, CHCHD6, ERC1, UFC1, RPL29, SKP1, RPS10, TOM1L2, CHMP5, COMMD4, CUX1, PRRC2C, RPL31, RPS2, RTCB, STX12, IAH1, SGCB, SPATA18, TXNDC17, LRRC47, CEP41, PSMB2, PPP1R18, AARS1, ATOX1, FKBP1A, DBNL, EIF3F, COMMD8, CNOT12, POLR2H, TPT1, HGS, EFTUD2, BID, LEO1, SNX3, SNAP23, SEC22B, DMAP1, TLN2, PPP1R9B, SZRD1, ATG3, FNTA, ATXN2, PRR14L, LRPPRC, ACBD3, EIF4A3, MRPL48, EIF3A, UBL5, RBMS2, TMOD3, AFF1, RPS21, HABP4, PPIA, SNRPD2, DYNC1LI1, CCDC9, MAP2K1, RPS19, NECTIN3, CAND1, NUFIP2, PICALM, MAP1LC3B, RPL7A, GLO1, PAK1, VARS2, PURA, PPP4R3A, RPS12, UBAP2
Column: jciinsight-8-167566-s087.xlsx-Group_6-Unnamed_1; jciinsight-8-167566-s087.xlsx-Group_6-Unnamed_2
Caption: Supplemental data set 5

Genes (20): IFI16, PLIN3, GSTO1, STUB1, NPEPPS, AKR1C3, ST13, PPP2R1B, RAB11B, CDK5RAP3, AK1, GIGYF1, IGBP1, GCC2, CCDC88A, DYNC1I2, TPP2, HSP90AA1, FHOD1, CMYA5
Column: jciinsight-8-167566-s087.xlsx-Group_7-Unnamed_1; jciinsight-8-167566-s087.xlsx-Group_7-Unnamed_2
Caption: Supplemental data set 5

Genes (9): TNRC6B, CZIB, LSS, DNAJC9, HMGA1, APOL2, DVL2, VAMP2, BOD1L1
Column: jciinsight-8-167566-s087.xlsx-Group_9-Unnamed_1; jciinsight-8-167566-s087.xlsx-Group_9-Unnamed_2
Caption: Supplemental data set 5

Paper: PMC10132153 (part 5 of 5)
